Paper: PMC8455565
Gene lists read by software from the paper's tables and supplementary files (Rummagene). Names were converted to human gene symbols, whatever the organism studied; row order is not kept.

Column: 41598_2021_98255_MOESM1_ESM.docx-0-Unnamed_1
Caption: We identified poseltinib (Fig. **1**)  Supplementary Information
Genes (7): BMX BTK EGFR ITK JAK3 LCK LYN

Column: 41598_2021_98255_MOESM1_ESM.docx-1-Site
Caption: We identified poseltinib (Fig. **1**)  Supplementary Information
Genes (7): BTK CREB1 LCP2 MAPK3 RPS6 RPS6KA1 WIPF1

Column: 41598_2021_98255_MOESM1_ESM.docx-2-Site
Caption: We identified poseltinib (Fig. **1**)  Supplementary Information
Genes (6): BTK LCK RPS6KA1 SRC WIPF1 ZAP70

Column: 41598_2021_98255_MOESM1_ESM.docx-3-Site
Caption: We identified poseltinib (Fig. **1**)  Supplementary Information
Genes (6): BTK CD247 LCK LCP2 PTK2B ZAP70

Column: 41598_2021_98255_MOESM1_ESM.docx-4-Site
Caption: We identified poseltinib (Fig. **1**)  Supplementary Information
Genes (7): AKT1 ATP7A BTK GSK3B MAP2K1 RPS6 SMAD2

Column: 41598_2021_98255_MOESM1_ESM.docx-5-Site
Caption: We identified poseltinib (Fig. **1**)  Supplementary Information
Genes (6): AKT1 ATP7A BTK GSK3B MAP2K1 RPS6

Column: 41598_2021_98255_MOESM1_ESM.docx-6-Site
Caption: We identified poseltinib (Fig. **1**)  Supplementary Information
Genes (8): AKT1 BTK GSK3B MAPK3 NDRG1 RELB RPS6 RPS6KA1
